Paper: PMC2783638
Source: Rummagene, which extracts columns of genes from supplementary tables. Genes are given as human symbols even where the study used another organism, and not in the table's order.

Column: aging-01-089-s001.doc-0-Gene_Symbol
Caption: uncovered 394 gene alterations common to knockdown of both siHdmX and siHdm2 (Supplementary Table **1**)  Genes deregulated by HdmX and Hdm2 in MCF7 cells
Genes (269): ABAT, ABCA12, ACAT2, ACTA2, ADAM2, ADIRF, AGRN, AKR1C3, ANKRD22, ANKRD37, ANLN, APOBEC3B, AQP3, ARHGAP11A, ARHGAP19, ASPM, ATAD2, ATP8B2, ATRNL1, AURKB, BAG1, BARD1, BBS1, BIRC5, BLM, BLNK, BRCA1, BTG1, BTG2, BUB1, BUB1B, C18orf54, C1QTNF6, C3, CALML4, CAPN2, CAV1, CBX5, CCNA2, CCNB2, CCNG1, CD36, CD59, CDC45, CDC6, CDCA3, CDCA7, CDCA8, CDH18, CDH26, CDK6, CDKN1A, CDKN3, CEMIP2, CENPA, CENPI, CENPK, CENPN, CENPQ, CENPU, CFB, CHEK1, CHEK2, CKS1B, CLEC7A, CLIC3, CLU, COL12A1, COL21A1, COL3A1, COL4A5, COPZ2, CP, CPE, CSGALNACT1, CTSD, CYFIP2, DCK, DEPDC1, DHRS2, DIAPH2, DLGAP5, DMPK, DNA2, DSCC1, DTL, DTYMK, DUT, DYRK1B, E2F8, ERBB2, ESPL1, EXO1, FADS3, FANCA, FANCB, FAS, FDXR, FGF13, FIGNL1, FIRRM, FMO5, FUT8, G2E3, GADD45A, GAL, GBP3, GINS2, GINS4, GMNN, GPR107, GRAMD2B, GSN, H2AC13, H2AC17, H2AC18, H2BC21, H3C10, H3C6, H4C3, H4C8, HAUS8, HHAT, HLA-DQB1, HMMR, IDUA, IGSF1, INPP4B, IQCN, ITGB6, JAK1, KIAA0513, KIF14, KIF15, KIF20A, KIF2C, KIF4A, KIFC1, KLF9, KLHL7, KMO, KNSTRN, LAMB2, MAD2L1, MAGI2, MAN2B1, MAP3K1, MAST4, MCCC2, MCM10, MCM7, MED30, MELK, MGP, MIS18A, MND1, MNS1, MR1, MTFR2, MVP, MXD4, MYOF, NCAPH, NDC80, NEIL3, NEK2, NRP1, NTN4, NUF2, NUP107, NUP155, NUP58, NUSAP1, OPTN, PAPSS2, PARP2, PDK4, PDSS1, PGM2L1, PHF19, PIK3R2, PIK3R3, PIMREG, PKIA, PLEKHB1, PLK2, PLK4, PLXNB2, PMEPA1, PNPLA4, POLE2, POLR3G, PRICKLE2, PRIM1, PRSS23, PSRC1, PTK6, PTP4A1, QPCT, RAD51, RAD54B, RAMP3, RFC3, RFC4, RFX5, RHOQ, RPS27L, RRM2, RSPH1, RUMY1, RUNX1, S100A7, S100A8, SACK1D, SELENBP1, SERPINA1, SERPINA3, SESN1, SESN2, SGO2, SIGLEC15, SKA3, SKP2, SLC16A2, SLC1A1, SLF1, SMC2, SMC4, SP100, SPAG5, SPATA18, SPC25, STS, SULF1, SYTL1, SYTL2, SYTL5, TAF5, TFDP1, THBD, TIGAR, TMC4, TMEM164, TMEM167B, TMEM45A, TMPO, TNFRSF10C, TNFSF10, TP53INP1, TP53INP2, TPK1, TRANK1, TRIP13, TROAP, TTK, UBE2C, UBE2S, UBE2T, UGT2B15, ULK1, WDHD1, WDR45, WDR76, WRNIP1, XG, YPEL2, YPEL3, YPEL5, ZMAT3
